Source: Rummagene, which extracts columns of genes from supplementary tables. Genes are given as human symbols even where the study used another organism, and not in the table's order.

Genes (44): ENPP7, PLA2G3, GSTO2, SI, TRPV6, S100A8, KCNJ13, AREG, APOC3, CLCA4, MMP7, MEP1A, APOB, OASL, SCARB1, REG3G, ACADL, MTTP, SLC9A3, SLC27A4, FABP2, HSD17B6, RPL19, DGAT1, MX1, AQP10, ACSL3, CXCL2, TRPM6, SLC5A1, RSAD2, ACAA1, MUC5AC, MME, AQP7, ASAH2, APOA4, FASN, APOA1, PCK1, ISG15, GPX2, S100A9, MMP13
Column: biomolecules-16-00048.nxml-Table_1-Gene_Name

Paper: PMC12839303
